Gene lists read by software from the paper's tables and supplementary files (Rummagene). Names were converted to human gene symbols, whatever the organism studied; row order is not kept.

Genes (38): VEGFA PIK3R1 MTOR KIT MAPK8 AR JUN EGFR ACE F2 PIK3CA SRC HRAS MAPK1 PPARG MMP9 CDK4 AKT1 IGF1R HSP90AA1 CASP3 KDR IL6 ESR1 FGF2 MMP2 PTGS2 IL2 MAP2K1 RPS6KB1 APP GSK3B EP300 NR3C1 MPO STAT3 JAK2 CCND1
Column: ECAM2020-8878569.nxml--Gene_name
Caption: The average node degree was 29.2. The specific information of targets is shown in **Table 3**  Specific information for core targetsAKT1VEGFAIL6CASP3SRCEGFRMAPK1STAT3JUNHRASHSP90AA1MAPK8MTORCCND1ESR1FGF2MMP9PTGS2PPARGPIK3CAARMMP2KDREP300PIK3R1IL2ACEJAK2APPMAP2K1IGF1RMPORPS6KB1NR3C1KITGSK3BCDK4F2

Paper: PMC7652614
